Paper: PMC3603880
Source: Rummagene, which extracts columns of genes from supplementary tables. Genes are given as human symbols even where the study used another organism, and not in the table's order.

Column: pone.0060149.s004.xlsx-Tabelle1-Gene_BioType
Caption: critical interval there were 10,508 variants, of which 92 were predicted to be non-synonymous (**Table S2**)  Non-synonymous variants in the critical interval CFA12: 467,795–4,906,914.(XLSX)  Click here for additional data file
Genes (33): NOTCH4 EGFL8 TNXB TEAD3 LTA TAP2 HLA-DQA1 GRM4 HSD17B8 SYNGAP1 COL11A2 TUBB FKBPL WDR46 CFB HLA-DRB1 DEF6 MCCD1 HMGA1 ZBTB22 POU5F1 PPP1R18 BTNL2 ITPR3 C4A TAP1 SLC44A4 SKIC2 ZBTB9 TCF19 ATF6B DAXX LTB
